Gene lists read by software from the paper's tables and supplementary files (Rummagene). Names were converted to human gene symbols, whatever the organism studied; row order is not kept.

Genes (6): MB, PC, PPT1, SI, SLC10A4, TPP1
Column: 41467_2023_36071_MOESM4_ESM.xlsx-Include_in_paper-Sample_ID
Caption: values: a mouse brain sample (RIN 8.8) and a human prostate tumor specimen (RIN **1**)  Supplementary Data 1

Genes (65): ABCA3, ACP5, ACRBP, ADIPOQ, AGER, BLK, C2CD4A, CA4, CCDC33, CCL18, CCL21, CD79A, CFAP65, CFAP99, CMTM5, CTSD, CYTL1, DNAI2, EFCAB10, GATA1, GCNT3, GFI1B, GP9, GPX3, GRN, HAS1, HMCN2, HSPB7, ID1, ITGA2B, KCNA5, KRT7, LAMP3, LGR6, LPCAT1, LPO, LTB, MARCO, MFSD11, MFSD2B, MRLN, MT-CO1, MT-CO3, MT-ND1, MT-ND2, MT1X, MYH11, PLIN1, PLN, PRB1, PRB3, PRB4, PRH2, PTGDS, SFTPB, SFTPC, SFTPD, SLC11A1, SLC34A2, SRSF2, SUSD2, TCN1, TNXB, VIM, VIPR1
Column: 41467_2023_36071_MOESM7_ESM.xlsx-2g-gene

Genes (11): AQP8, CEACAM7, CLDN3, CLDN4, CLDN7, FABP1, KRT20, MS4A12, PIGR, SLC26A2, SLC26A3
Column: 41467_2023_36071_MOESM7_ESM.xlsx-3e-gene

Genes (5): ANPEP, APOB, DGAT1, FABP2, RBP2
Column: 41467_2023_36071_MOESM7_ESM.xlsx-4e-gene

Genes (6): AXIN2, CTNNB1, DKK4, GAD1, LEF1, SP5
Column: 41467_2023_36071_MOESM7_ESM.xlsx-5c-gene

Paper: PMC9889806
